Source: Rummagene, which extracts columns of genes from supplementary tables. Genes are given as human symbols even where the study used another organism, and not in the table's order.

Genes (6): MT-ATP6, SDHA, SLN, MT-ND6, MT-CO1, MT-CO2
Column: JCSM-11-1688-s002.docx-0-ND4
Caption: (Applied BioSystems, Foster City, CA). The following primers were used for RT‐PCR assessment (Table **S1**)  Table S1: Forward and Reverse Sequences for Sybr primers  Click here for additional data file

Genes (33): SLC25A20, CAT, SOD1, SUCLA2, SLC2A4, ACADM, IDH3B, CD36, PFKM, EPHX2, PRDX5, MSRA, AKR1B1, TXNRD1, ECH1, ETFDH, FLNB, TUFM, ACADL, HADH, HSPD1, PGK1, IDH3A, ACADS, PRKACA, FABP4, HK1, ECI2, PC, HSD17B4, PGAM2, ALDH2, PECR
Column: JCSM-11-1688-s003.docx-0-Unnamed_2
Caption: information regarding the univariate statistics comparing genotypes are given in the Supporting Information, Table **S2**  Table S2: Statistical analysis for targeted proteomics dataset using LDA  Click here for additional data file

Paper: PMC7749559
